Paper: PMC7196302
Source: Rummagene, which extracts columns of genes from supplementary tables. Genes are given as human symbols even where the study used another organism, and not in the table's order.

Column: thnov10p5384s2.xlsx-S3-PanelDesign-Supplementary_Table_S3_Gene_lists_of_targetd_DNA_sequencing
Caption: Supplementary tables  Click here for additional data file
Genes (55): EP300 LPP PDGFRB HNF1A REL FH NUP98 ERG CKS1B AURKB TCF7L1 MEN1 TCF3 BLNK KDR STK11 FOXP4 CYP2C19 TP53 DNMT3B TLR4 MALT1 SDHC NBN PDE4DIP IRF4 ATRX ERCC5 PAX7 FANCA SUFU WT1 TGFBR2 UBR5 YAP1 MITF PTEN LCK RARA KMT2C IL7R SBDS EPHA3 RPS6KB1 DNMT1 AFF1 MMP2 MTOR MPL RAF1 FLT1 SETD2 NTRK1 ERBB4 CDK6

Column: thnov10p5384s2.xlsx-S3-PanelDesign-Unnamed_1
Caption: Supplementary tables  Click here for additional data file
Genes (55): CREBBP LAMP1 SH2D1A CSMD3 MYD88 GATA2 ABL2 MET PRKAR1A ITGA9 MAP3K7 MARK4 KIT SGK1 EPHA7 MAP2K2 FGFR1 JAK1 ERCC1 CCND2 EXT2 GDNF CTNNA1 TFE3 UGT1A1 EXT1 STK36 PDGFB SDHB NCOA2 PIK3C2B SMAD2 PML STK3 PTPRD ADGRB3 JAK2 FLCN NSD1 ZNF384 ARRB2 TCF7L2 JAK3 ERCC4 GATA3 CYP2D6 HOOK3 BLM ARRB1 MST1 MN1 AXL AKT1 NUP214 FGFR2

Column: thnov10p5384s2.xlsx-S3-PanelDesign-Unnamed_2
Caption: Supplementary tables  Click here for additional data file
Genes (78): SOX9 GUCY1A2 EPHB6 TSC1 YAP1 PKM FOXP1 PRKCA HNF4A MST1 PTGS2 SDHD AURKC MAPK1 GSK3B FASN AKT2 CARD11 CGAS PDGFRA PTPN6 IRF3 MDM2 STK3 PRKAB1 TLX1 ASXL1 TGM7 HMGB1 MUC15 ARRB1 MAML2 NF1 ETV4 PAX3 DNMT1 MAPK14 PTPN11 PER1 COL1A1 LRP1B SIRPA TICAM1 TIMP3 PALB2 IGF2 TLR3 TNK2 EGFR MYCL NSD2 GNAS KDM5C KMT2A DDB2 CDK12 DNMT3B CTNNB1 SIRT6 PIK3R1 PIK3CG PLCG1 BRIP1 MAP2K1 MYH11 STAT3 GSK3A PSMD10 IRAK4 CD47 BIRC5 TET1 ARRB2 MAF SMO PTK2 BMPR1A IDH1

Column: thnov10p5384s2.xlsx-S3-PanelDesign-Unnamed_3
Caption: Supplementary tables  Click here for additional data file
Genes (55): NIN SOX11 ATM IL21R SYK ARNT BCL3 CGAS TAF1L WAS EZH2 RUNX1T1 PRKDC ITGB3 NUMA1 NOTCH2 DDIT3 DNMT3A TAF1 IL2 CDK8 CD47 CBL BCR ERBB2 KNL1 BCL11A MTRR HNF4A TBX22 ESR1 IKZF1 CD79A ADAMTS20 DICER1 ERBB3 IGF2R PRKAB1 FLT3 CCNE1 CIC CREB1 LIFR PMS1 PSIP1 MARK1 TCL1A ALK CCND1 NFKB1 FAS PIK3CA SMUG1 SAMD9 MSH6

Column: thnov10p5384s2.xlsx-S3-PanelDesign-Unnamed_4
Caption: Supplementary tables  Click here for additional data file
Genes (55): MYH9 DDR2 CDKN2B MAP2K4 CDKN2A PIK3CB GSK3A BCL6 FGFR4 MAPK8 MUC1 XPO1 DEK G6PD SMARCA4 HRAS MUC15 AKAP9 HMGB1 SMAD4 NPM1 NFKB2 PPP2R1A CMPK1 FLI1 APC CD79B CRTC1 LTK RALGDS ERCC3 MAPK14 SMARCB1 GNAQ FOXO3 EML4 ING4 MLH1 PTCH1 BCL2 TET2 BCL9 PTPRT DCC PIK3CD PLAG1 IDH2 XPA ITGB2 RECQL4 CHEK1 IGF1R CDH11 FOXL2 IRS2

Column: thnov10p5384s2.xlsx-S3-PanelDesign-Unnamed_5
Caption: Supplementary tables  Click here for additional data file
Genes (55): ATR THBS1 TAL1 NTRK3 DAXX BIRC2 BCL2L1 AR IL6ST CRKL TSHR RNASEL JUN FLT4 KDM6A CSF1R PLEKHG5 TSC2 ARID2 TLR3 KAT6A ADGRA2 ETS1 KEAP1 FANCF LTF SYNE1 PSMD10 GNA11 RHOH BCL2L2 PIK3R2 TCF12 SIRPA CDH2 ABL1 ATF1 PGAP3 KRAS SSX1 RAD50 BRAF ETV1 HSP90AB1 MYCN FGFR3 DPYD BCL11B SF3B1 MAGI1 NKX2-1 MYC CRBN NF2 GSK3B

Column: thnov10p5384s2.xlsx-S3-PanelDesign-Unnamed_6
Caption: Supplementary tables  Click here for additional data file
Genes (55): TNFRSF14 ARID1A WRN AURKA VHL AMER1 ADGRL3 FBXW7 CEBPA BAP1 XPC HCAR1 PKHD1 PAX8 SOCS1 RB1 EPHB1 CDC73 SRC MRE11 FOXO1 PTPN6 RET SDHA SOX9 NCOA4 GATA1 MUTYH TNFAIP3 CDH20 MCL1 MDM4 DST ZNF521 PKM ERCC2 KAT6B TRRAP HIF1A EPHB4 HLF MBD1 STAT3 SOX2 RUNX1 FANCC NRAS CYLD PPARG ROS1 CDH5 CHEK2 IKBKE AKT3 MSH2

Column: thnov10p5384s2.xlsx-S3-PanelDesign-Unnamed_7
Caption: Supplementary tables  Click here for additional data file
Genes (54): RRM1 PRKCA HSP90AA1 MAFB NFE2L2 ACVR2A MYB PIM1 FZR1 TRIP11 KLF6 IRAK4 NOTCH4 RPS6KB1 ITGA10 STK3 XRCC2 CGAS RNF213 BIRC3 PMS2 MLLT10 RNF2 AFF3 BTK MST1 POT1 PHOX2B MTR IRF3 PBRM1 HMGB1 ARRB1 FANCD2 FN1 MAGEA1 USP9X CD47 PTK2 TICAM1 PARP1 YAP1 SIRT6 TRIM24 FASN HNF4A CILK1 ARRB2 BUB1B FANCG DNMT1 DNMT3B PRKAB1 TOP1

Column: thnov10p5384s2.xlsx-S4-AllCellLineMut-Unnamed_6
Caption: Supplementary tables  Click here for additional data file
Genes (124): LCK IDH2 FGFR3 SMARCA4 RECQL4 KEAP1 EPHB6 MTR MST1 ROS1 POU5F1 FGFR1 SRC COL1A1 NOTCH4 SUFU AURKB NUMA1 ALK CYP2C19 BCL11A GATA2 ASXL1 MYCN ARRB1 NIN KAT6A LAMP1 FGFR4 MYH11 BCR KDR NPM1 DST MYCL ERCC2 HNF4A PTCH1 AMER1 RALGDS LRP1B MLLT10 STK36 TPR IKZF1 PARP1 CD79A PRKDC MYH9 EPHB1 NOTCH2 BRD3 PDE4DIP TAF1L NFKB1 DNMT3A UBR5 GNAS FASN TET2 JAK3 EP400 TRRAP MARK1 GUCY1A2 KMT2D FGFR2 PIK3R2 PAX3 SMO GDNF ABL1 MTOR PTPRT MAGI1 LIFR PIK3R1 RNF213 MUTYH IGF2R IGF1R FN1 ADGRA2 ITGB3 CDK8 FOXO1 THBS1 CDH2 PIK3CB EGFR KRAS APC MPL SYNE1 CYLD SIRT6 CIC TAF1 AR ERBB2 ATR CTNNA1 SGK1 CYP2D6 SAMD9 TET1 ADAMTS20 SYK ADGRL3 PKM CSMD3 KMT2C MAML2 TP53 HOOK3 NOTCH1 BMPR1A ATM CDH20 NCOA4 ERG CDH11 EPHA3 PLEKHG5

Column: thnov10p5384s2.xlsx-S5-All_HCC_Mutations-Unnamed_6; thnov10p5384s2.xlsx-S6-Sites-Unnamed_4
Caption: Supplementary tables  Click here for additional data file
Genes (262): TRIM24 NKX2-1 PRKAB1 FOXP1 PIM1 TOP1 AKAP9 FASN KAT6A EP300 NOTCH4 IKBKB IGF2 BAP1 WT1 PTPN6 TGM7 FOXL2 KNL1 HSP90AB1 CBL ERCC2 RRM1 IRF3 MAF BTK MSH2 USP9X NFE2L2 MYH11 BRAF DNMT3A FZR1 EPHA7 NTRK3 ATR BCL6 MYB TRIP11 PIK3CA PLCG1 COL1A1 FANCD2 MEN1 RB1 PIK3R2 RARA RALGDS MN1 CDH5 STAT3 TCF12 CTNNA1 SYK BCL3 SGK1 MALT1 IKZF1 BRD3 IGF2R PHOX2B STK36 HRAS TP53 IDH2 FOXO3 EGFR NCOA4 IL6ST TPR RNF213 MLH1 ROS1 CDK12 TAF1 TSC1 MST1 MARK4 PRDM1 GATA3 AR DNMT3B MLLT10 TIMP3 ESR1 HNF1A SMARCA4 PML BCL11B FBXW7 ALK YAP1 FN1 NOTCH1 KEAP1 ADAMTS20 FANCA PLAG1 NTRK1 EPHA3 SRC SMAD4 IRS2 ADGRL3 GATA2 XPC FGFR1 TRIM33 MITF SMO CDH11 CIC SIRPA TSHR ARID2 GUCY1A2 NIN BCR WRN TCF3 KDM6A STK11 TRRAP TNFAIP3 EXT1 PTPRT ERCC3 PDGFRB CCND1 EP400 PDE4DIP SOCS1 UBR5 FLT1 ADGRB3 SAMD9 NUP214 ZNF521 PBX1 PIK3CG BCL2 ERBB3 GSK3A PAK3 SSX1 HNF4A SMUG1 NUMA1 SF3B1 EPHB1 RAD50 BCL2L2 RUNX1 MSH6 TFE3 ATRX PRKDC TSC2 TCF7L2 TET1 NFKB1 FAS BCL9 JAK3 PER1 MAPK8 NSD2 GNAS PALB2 PDGFRA NUP98 FLT3 PLEKHG5 NOTCH2 DAXX ARID1A PKHD1 CMPK1 CRTC1 DDB2 CGAS DICER1 RPS6KA2 SYNE1 ERCC1 IGF1R MET MAFB ERBB4 EML4 GDNF SMARCB1 MAP2K2 PIK3CB TNK2 CARD11 LRP1B CREBBP CSMD3 FGFR2 NCOA1 BCL11A CYP2D6 MYH9 PSIP1 KLF6 KDM5C ABL2 CTNNB1 THBS1 ETV4 KDR SIRT6 FH JAK1 FGFR3 TAF1L ITGB2 PAX3 MUC15 ARRB1 FANCC AKT1 PTCH1 KIT EZH2 MYC ACVR2A LCK SH2D1A DNMT1 IL7R EPHB4 MAGI1 MARK1 NLRP1 SOX2 PARP1 RET MAML2 ERBB2 PIK3R1 KAT6B APC SETD2 PIK3C2B DST PIK3CD FLT4 PGAP3 ATM RPS6KB1 NF1 MAPK14 FGFR4 CDH20 ERCC4 RECQL4 CYP2C19 MTR DCC ADGRA2

Column: thnov10p5384s2.xlsx-S8-GeneMutations-Supplementary_Table_S8_The_different_types_of_mutations_for_each_gene; thnov10p5384s2.xlsx-S10-DrugResponse-Supplementary_Table_S10_The_association_between_genes_and_drug_responses_by_Fisher_s_exact_test
Caption: Supplementary tables  Click here for additional data file
Genes (438): EXT1 CDK8 TNFRSF14 EML4 EPHA7 KDR MET NF2 CGAS CYP2D6 HOOK3 RNASEL HCAR1 MAP3K7 HRAS LTK ERBB4 NRAS FLCN BCR JAK1 RNF213 FN1 MUTYH FGFR4 CDK6 SH2D1A KNL1 ETV4 IDH2 TCL1A BCL11A EPHA3 HMGB1 JAK3 FASN TPR FH KDM6A SDHD PTCH1 CDKN2C GDNF TLX1 RAD50 CHEK2 PAK3 SEPTIN9 IGF1R FANCC GATA1 PIM1 KAT6A WRN ERBB2 NPM1 KEAP1 SSX1 MSH6 EPHB1 FLT3 PSMD10 PRKCA CRBN XPC GSK3B MYCN MLLT10 FOXL2 NOTCH4 FANCD2 MAML2 DST MYB AFF3 TICAM1 ING4 ERCC5 CDH11 MDM4 SDHC TBX22 PTK2 GRM8 ATRX IRS2 KAT6B HLF PDGFRA MYH9 TCF3 ERCC4 TCF12 MAP2K2 IL6ST PIK3R2 PRKAR1A HSP90AA1 AKT2 IL21R PER1 FOXO3 SF3B1 RPS6KB1 ITGA10 MAFB BRIP1 FLT1 MSH2 CRTC1 ARRB1 CRKL STK11 CYP2C19 NTRK3 AURKA CDC73 FGFR3 NTRK1 PAX8 G6PD DDB2 MTR CREBBP DNMT1 MAPK8 UGT1A1 MAF RUNX1 JUN AKAP9 TCF7L1 BCL9 RET ETS1 EPHB6 TCF7L2 IKZF1 BCL6 IGF2R HIF1A ROS1 REL HNF4A MN1 TET1 CSF1R NSD2 RB1 BCL2L1 CKS1B SYNE1 MARK4 MST1 TIMP3 RUNX1T1 FZR1 PARP1 MYD88 CILK1 KDM5C MEN1 PGAP3 AMER1 GSK3A MTOR TSC2 COL1A1 BCL11B CMPK1 PLCG1 TNFAIP3 FGFR2 TSC1 BRAF MUC1 MAGEA1 AURKB BCL3 PKHD1 IDH1 RECQL4 MAP2K1 FANCF CYLD TRIM33 RALGDS CCNE1 FANCA CIC MTRR SOX2 BCL2 ZNF521 ALK PRKDC EP300 CBL WT1 XRCC2 RPS6KA2 MUC15 SETD2 TGFBR2 BIRC2 TLR4 SOX9 CD79A SDHA MYC DCC FOXP4 NOTCH2 AURKC CDH20 XPA MBD1 ERCC2 CREB1 MCL1 SAMD9 SUFU ABL1 PLAG1 ABL2 PTPN6 AKT3 PTPN11 STAT3 PKM ADGRL3 PDGFB MYCL BRD3 FOXO1 POT1 CD79B MPL FOXP1 PMS2 NFKB2 FAS FGFR1 SMO DICER1 FLT4 HNF1A DNMT3B SOCS1 NUMA1 SMAD2 SRC RNF2 ATR AFF1 ITGB3 NKX2-1 BCL2L2 MYH11 APC BLNK BUB1B EXT2 PTPRD CHEK1 RRM1 MMP2 EPHB4 CDH1 BIRC5 ASXL1 CSMD3 ADAMTS20 PPARG ITGB2 MAP2K4 BIRC3 SIRT6 SYK VHL EP400 TRIP11 ARNT IRF4 MDM2 AR PPP2R1A TGM7 MAPK14 PTPRT TAL1 CCND1 STK3 SIRPA NSD1 RHOH IKBKB UBR5 PAX7 LIFR PAX3 RARA PBX1 ADGRA2 MLH1 SMARCA4 NF1 ITGA9 TAF1L ZNF384 AKT1 TNK2 BMPR1A ERBB3 SDHB PALB2 ETV1 NCOA4 DAXX FBXW7 ARRB2 LCK PIK3C2B CTNNB1 GATA2 MITF PBRM1 TRIM24 KMT2A EZH2 CARD11 GNAQ ERCC3 CTNNA1 IL2 FANCG NBN PML LPP DNMT3A NCOA2 CDKN2A PHOX2B USP9X PTGS2 CD47 HSP90AB1 TFE3 IRAK4 ARID2 YAP1 STK36 TAF1 ATM ERCC1 BAP1 AXL BCL10 ADGRB3 KRAS GNA11 IL7R KMT2C PSIP1 MAPK1 PRKAB1 IGF2 DDIT3 LAMP1 CDK12 PLEKHG5 IKBKE GUCY1A2 TLR3 LTF JAK2 NCOA1 LRP1B NOTCH1 PRDM1 PAX5 SMUG1 SBDS PIK3CD TRRAP MRE11 NLRP1 PDE4DIP CDKN2B THBS1 DPYD TP53 ARID1A TET2 KIT SGK1 CEBPA NIN CDK4 TSHR PDGFRB FLI1 MALT1 WAS ATF1 SOX11 BTK DDR2 NFKB1 GNAS NUP214 CCND2 NFE2L2 PTEN ERG CDH5 SMAD4 RAF1 PIK3CA IRF3 KLF6 CDH2 SMARCB1 DEK ACVR2A EGFR XPO1 GATA3 BLM PIK3CG NUP98 PIK3CB TOP1 ESR1 PMS1 MARK1 MAGI1 PIK3R1

Column: thnov10p5384s2.xlsx-S9-DriverGenes-Supplementary_Table_S9_The_driver_genes_predicted_by_MutSigCV
Caption: Supplementary tables  Click here for additional data file
Genes (264): NF1 KDR WAS ASXL1 PALB2 DNMT1 MAFB MAPK14 MAPK8 MYC NIN FLT4 TOP1 USP9X FOXP1 PIK3CA PGAP3 PIM1 MSH2 MITF MARK1 BCL2 NCOA1 BRD3 BCL2L2 XPC ERBB2 BCL11A TRIM24 AR NUMA1 DCC TRRAP KEAP1 PRKAB1 ATM FN1 MN1 CARD11 YAP1 RET TRIM33 TAF1 CDK12 RUNX1 BCL11B FAS ADGRA2 ERCC1 KDM6A GATA2 KNL1 EPHB1 DICER1 JAK1 NSD2 TCF7L2 SOX2 TNK2 MAGI1 EPHB4 STK11 DNMT3B TAF1L ACVR2A EGFR DST MYH11 PKHD1 NKX2-1 MARK4 SRC DAXX TIMP3 FGFR1 LRP1B RB1 ARRB1 SMUG1 ARID1A NLRP1 PML NOTCH1 HRAS RAD50 PHOX2B KDM5C CDH11 PER1 FZR1 SYK FOXO3 EZH2 SAMD9 MALT1 MST1 RALGDS PLCG1 FLT1 CYP2D6 ATR CBL HNF1A TFE3 SSX1 FGFR4 NTRK1 NFKB1 CREBBP CRTC1 PIK3R2 CTNNA1 MTRR TPR SGK1 BCL9 LCK ROS1 EP300 TGM7 TCF3 IKZF1 FANCD2 PDGFRA SIRT6 CDH20 SETD2 NFE2L2 EPHA7 TCF12 COL1A1 NOTCH4 TRIP11 MTR IRS2 MYH9 IL6ST NUP214 NTRK3 ATRX GNAS IGF1R GDNF PTPRD FOXL2 FLT3 BCL6 CIC IGF2 PAX3 EML4 BCL3 FGFR3 ERBB3 FANCA SOCS1 TSC2 NOTCH2 ERBB4 BRAF CCND1 PIK3CD ADGRB3 BTK FBXW7 MEN1 GUCY1A2 ABL2 PDE4DIP PAK3 ETV4 EXT1 TSHR CMPK1 PIK3R1 ADGRL3 DNMT3A ARID2 EP400 FGFR2 GSK3A RECQL4 BCR SIRPA ALK CSMD3 TNFAIP3 AKAP9 CDH5 TSC1 MLLT10 PLEKHG5 FH IRF3 GATA3 ERCC3 IL7R PLAG1 STAT3 NUP98 PBX1 APC ERCC2 PRKDC BAP1 MUC15 NCOA4 PSIP1 CTNNB1 PIK3CG PDGFRB FASN SMARCA4 MAML2 SMO STK36 RARA PRDM1 IDH2 AKT1 SMARCB1 PTPRT RPS6KB1 UBR5 PTCH1 DDB2 HNF4A SH2D1A CYP2C19 SDHA MAP2K2 WT1 WRN TP53 MET HSP90AB1 RNF213 KIT ADAMTS20 MYB EPHA3 MLH1 FANCC PTPN6 SF3B1 RPS6KA2 THBS1 ZNF521 PIK3C2B TET1 PARP1 SYNE1 RRM1 SMAD4 ESR1 PIK3CB MAF MSH6 IKBKB KLF6 JAK3 IGF2R ERCC4 ITGB2

Column: thnov10p5384s2.xlsx-S11-siRNA-Supplementary_Table_S11_SiRNA_sequences_used_in_Figure_2
Caption: Supplementary tables  Click here for additional data file
Genes (15): RECQL4 CDH20 CREBBP GATA2 FGFR3 NCOA4 ALK ARID2 PAX3 MN1 TAF1 MAPK14 TP53 CRTC1 NOTCH2
